Paper: PMC2693307
Gene lists read by software from the paper's tables and supplementary files (Rummagene). Names were converted to human gene symbols, whatever the organism studied; row order is not kept.

Column: v1.xml-Table_II-Gene
Genes (13): CHRNA3, CHRNA4, CHRNA5, CHRNA6, CHRNB1, CHRNB3, CHRNB4, CHRND, CHRNG, FGF11, IREB2, PSMA4, ZBTB4
